Source: Rummagene, which extracts columns of genes from supplementary tables. Genes are given as human symbols even where the study used another organism, and not in the table's order.

Genes (5): BTK, EGFR, CRBN, KDR, ALK
Column: rmhp-17-2201.nxml-Table_1-Target

Paper: PMC11414641
